Gene lists read by software from the paper's tables and supplementary files (Rummagene). Names were converted to human gene symbols, whatever the organism studied; row order is not kept.

Genes (15): ADAMTSL4, BCAT2, CFP, CHST3, HSD17B14, MEF2D, OSM, PELP1, PRAM1, PRCC, RELT, SLC25A25, SLC8B1, SMOX, ZNF582
Column: biomolecules-09-00432.nxml--mRNA

Paper: PMC6769438
